Paper: PMC5897943
Source: Rummagene, which extracts columns of genes from supplementary tables. Genes are given as human symbols even where the study used another organism, and not in the table's order.

Column: 12885_2018_4134_MOESM6_ESM.docx-0-Chemokine
Caption: of PD-L1 obtained from the patient-specific cancer state network (μM) [24]. CCL2 [25], CCL3 [2**6**]  Table S4. Creation of the dendritic cell infiltration index for the patient SA97V5-specific simulation model. Chemokines CCL11, CCL20, CCL2, CCL3, CCL4, CCL5, CCL7, CX3CL1, and CXCL14, capable of trafficking of dendritic cells into the tumor microenvironment, were used to create the index. Individual chemokine percent expression (with respect to non-tumorigenic baseline controls) was predicted and given weightage so as to normalize the total to 1. The index was then calculated to be the sum of each prediction % change * weightage. (DOCX 16 kb)
Genes (9): CCL2, CCL4, CCL20, CXCL14, CCL7, CCL5, CCL11, CCL3, CX3CL1

Column: 12885_2018_4134_MOESM1_ESM.docx-0-Biomarker
Caption: we hypothesized that patient tumor cell genomics influences cell signaling and the expression of PD-L**1**  Table S1. Molecules with immunosuppressive functions used in simulation models to predict PD-1 drug responder status. (DOCX 55 kb)
Genes (9): LGALS9, FASLG, IDO1, CTLA4, VEGFA, IL6, CD47, TDO2, IL10
